Paper: PMC12534628
Gene lists read by software from the paper's tables and supplementary files (Rummagene). Names were converted to human gene symbols, whatever the organism studied; row order is not kept.

Column: 12672_2025_Article_3758.nxml-Table_1-Gene; 12672_2025_3758_MOESM1_ESM.docx-1-Unnamed_1; 12672_2025_3758_MOESM1_ESM.docx-2-Unnamed_1; 12672_2025_3758_MOESM1_ESM.docx-3-Unnamed_1; 12672_2025_3758_MOESM1_ESM.docx-4-Unnamed_1; and 5 more
Genes (14): KMT2C, SETMAR, ASH2L, KMT5C, MRM3, SMYD2, SETD2, NTMT1, ASMTL, EHMT2, HEMK2, PRMT3, GNMT, METTL1
